Paper: PMC6925302
Gene lists read by software from the paper's tables and supplementary files (Rummagene). Names were converted to human gene symbols, whatever the organism studied; row order is not kept.

Column: 41467_2019_13805_MOESM6_ESM.xls-S_Table_3_-_Common_Dependencies-Supplementary_Data_3_-_Common_dependencies_in_each_study
Caption: the data (Fig. 1c). For the unprocessed data, the Broad and Sanger jointly identify 1,0**3**  Supplementary Data 3
Genes (1310): AAMP, AARS1, AARS2, AATF, ABCE1, ABCF1, ABHD11, ACIN1, ACTL6A, ACTR10, ACTR2, ACTR6, ACTR8, AFG2A, AFG2B, AFG3L2, AGAP6, AHCY, AIRIM, AK6, AKIRIN2, ALDOA, ALG1, ALG11, ALG14, ALG2, ALYREF, ANAPC11, ANAPC15, ANAPC2, ANAPC4, ANAPC5, ANKLE2, ANLN, AP4S1, APOC1, AQP7, AQR, ARCN1, ARFRP1, ARGLU1, ARHGAP23, ARID3B, ARIH1, ARL2, ARMC7, ARPC4, ATL2, ATP1A1, ATP2A2, ATP5F1B, ATP5F1D, ATP5MF, ATP6V0B, ATP6V0C, ATP6V1A, ATP6V1B2, ATP6V1D, ATP6V1E1, ATP6V1F, ATP6V1G1, ATP6V1H, ATR, AURKA, AURKAIP1, AURKB, BANP, BCAS2, BCL2L1, BCLAF1, BDP1, BIRC5, BMS1, BOP1, BORA, BRCA2, BRD4, BRF1, BRF2, BRIX1, BUB1, BUB1B, BUB3, BUD13, BUD23, BUD31, BYSL, C17orf58, C19orf53, CACNB3, CACTIN, CAP1, CAPZB, CARS1, CCDC174, CCDC59, CCDC86, CCNA2, CCNB1, CCNH, CCNK, CCT2, CCT3, CCT4, CCT5, CCT8, CDC123, CDC16, CDC20, CDC23, CDC27, CDC37, CDC40, CDC45, CDC5L, CDC6, CDC7, CDC73, CDCA5, CDCA8, CDIPT, CDK1, CDK11A, CDK2, CDK7, CDK9, CDT1, CEBPZ, CENATAC, CENPA, CENPE, CENPH, CENPK, CENPN, CENPT, CENPW, CEP192, CFAP298, CHAF1A, CHAF1B, CHCHD1, CHCHD4, CHD4, CHEK1, CHERP, CHMP1A, CHMP2A, CHMP4B, CHMP5, CHMP6, CHMP7, CHORDC1, CIAO1, CIAO2B, CIAO3, CINP, CKAP5, CLNS1A, CLP1, CLSPN, CLTC, CMPK1, CMTR1, CNIH4, CNOT1, CNOT3, CNOT9, COASY, COG1, COG2, COG3, COG4, COG8, COPA, COPB1, COPB2, COPE, COPG1, COPS2, COPS3, COPS4, COPS5, COPS6, COPZ1, COQ4, COX15, COX17, COX6C, COX7C, CPNE7, CPSF1, CPSF2, CPSF3, CPSF4, CPSF6, CRCP, CRIPTO, CRLS1, CRNKL1, CSE1L, CSNK1A1, CSNK2B, CSTF1, CSTF3, CTCF, CTDP1, CTNNBL1, CTR9, CTU2, CUL1, CUL2, CWC22, CWF19L2, CXXC1, CYC1, CYCS, DAD1, DAP3, DARS1, DBR1, DCLRE1B, DCTN2, DCTN3, DCTN5, DCTN6, DDB1, DDOST, DDX1, DDX10, DDX11, DDX20, DDX21, DDX23, DDX24, DDX27, DDX41, DDX42, DDX46, DDX47, DDX49, DDX51, DDX54, DDX55, DDX56, DDX59, DDX6, DHDDS, DHPS, DHX15, DHX16, DHX33, DHX36, DHX37, DHX8, DICER1, DIS3, DMAP1, DNAAF10, DNAJA3, DNAJC17, DNAJC9, DNM2, DNTTIP2, DONSON, DPAGT1, DPH3, DR1, DSN1, DTL, DTYMK, DUT, DYNC1H1, DYNC1I2, DYNLRB1, EBNA1BP2, ECD, ECT2, EDC4, EEF2, EFTUD2, EIF1, EIF1AD, EIF2B1, EIF2B2, EIF2B3, EIF2B4, EIF2B5, EIF2S1, EIF3A, EIF3B, EIF3D, EIF3E, EIF3G, EIF3H, EIF3I, EIF3M, EIF4A1, EIF4A3, EIF4B, EIF4E, EIF4G1, EIF4G2, EIF5, EIF5A, EIF6, ELAC2, ELL, ELOB, ELP1, ELP3, ELP5, ELP6, EMC1, EMC3, EMC4, EP400, EPOP, EPRS1, ERCC2, ERH, ESF1, ESPL1, ESS2, ETF1, EXOC3, EXOC4, EXOSC10, EXOSC2, EXOSC3, EXOSC4, EXOSC5, EXOSC6, EXOSC7, EXOSC8, EXOSC9, FAM32A, FARSA, FARSB, FBL, FBXO5, FDPS, FDXR, FEN1, FIP1L1, FNBP4, FNTA, FNTB, FOXD4, FTSJ3, GABPA, GAR1, GBF1, GCN1, GEMIN4, GEMIN5, GEMIN6, GEMIN7, GET3, GFER, GGPS1, GGTLC2, GINS1, GINS2, GINS3, GINS4, GJA3, GLE1, GMPPB, GNB1L, GNL2, GNL3, GNPNAT1, GOLGA6A, GOSR2, GPN1, GPN2, GPN3, GPS1, GRPEL1, GRWD1, GSPT1, GTF2A1, GTF2A2, GTF2B, GTF2E1, GTF2E2, GTF2F2, GTF2H1, GTF2H4, GTF3A, GTF3C1, GTF3C5, GTF3C6, GTPBP4, GUK1, H2AC20, H2BC11, H2BC13, H2BC14, H2BC21, HARS1, HARS2, HAUS1, HAUS3, HAUS4, HAUS5, HAUS8, HDAC3, HEATR1, HEMK2, HGS, HINFP, HIRA, HJURP, HLA-C, HMGCR, HMGCS1, HMGN2, HNRNPH1, HNRNPK, HNRNPL, HNRNPM, HNRNPU, HSD17B12, HSPA5, HSPA9, HSPD1, HYOU1, HYPK, IARS1, IARS2, IFITM2, IK, ILF2, ILF3, IMP3, IMP4, INCENP, INTS1, INTS11, INTS14, INTS2, INTS3, INTS5, INTS7, INTS8, INTS9, IPO11, IPO13, IPO7, IPO9, ISCA2, ISCU, ISG20L2, ISY1, JAZF1, KANSL2, KANSL3, KARS1, KAT5, KAT8, KCMF1, KIF11, KIF14, KIF23, KIN, KLC2, KPNB1, KRABD5, KRR1, KRTAP5-7, KTI12, LAMTOR4, LARS1, LENG8, LETM1, LIN54, LONP1, LRPPRC, LRR1, LSG1, LSM2, LSM3, LSM4, LSM6, LSM7, LTO1, LTV1, LUC7L3, LYRM4, MAD2L1, MAD2L2, MAK16, MARS2, MASTL, MAT2A, MCM2, MCM3, MCM3AP, MCM4, MCM5, MCM6, MCM7, MCMBP, MDN1, MED11, MED17, MED18, MED21, MED22, MED26, MED28, MED29, MED30, MED4, MED6, MED7, MED8, MED9, MEPCE, METTL14, METTL16, METTL3, MFAP1, MIS12, MIS18A, MIS18BP1, MMS19, MMS22L, MNAT1, MOCS3, MPHOSPH10, MRGBP, MRPL10, MRPL11, MRPL12, MRPL13, MRPL14, MRPL16, MRPL18, MRPL21, MRPL27, MRPL3, MRPL33, MRPL34, MRPL35, MRPL36, MRPL38, MRPL39, MRPL4, MRPL41, MRPL43, MRPL49, MRPL53, MRPL54, MRPL55, MRPL9, MRPS11, MRPS14, MRPS16, MRPS21, MRPS22, MRPS23, MRPS34, MRPS5, MRPS7, MRTO4, MTBP, MTOR, MTPAP, MTREX, MVD, MVK, MYBBP1A, MYC, MYO1H, NAA15, NAA20, NAA25, NAA35, NAA50, NACA, NAE1, NAF1, NAPA, NARS1, NASP, NAT10, NCAPD2, NCAPD3, NCAPG, NCAPG2, NCAPH, NCBP1, NCBP2, NDC1, NDC80, NDOR1, NDUFA2, NDUFAB1, NDUFS5, NEDD1, NEDD8, NELFA, NELFB, NELFE, NFRKB, NFS1, NFYB, NFYC, NHLRC2, NHP2, NIFK, NIP7, NKAPD1, NLE1, NMD3, NMT1, NOB1, NOC3L, NOC4L, NOL10, NOL12, NOL6, NOL7, NOL8, NOL9, NOLC1, NOM1, NOP10, NOP14, NOP16, NOP2, NOP53, NOP56, NOP58, NOP9, NPAT, NPEPPS, NPLOC4, NRBF2, NRBP1, NRDE2, NRF1, NSA2, NSMCE1, NSMCE3, NUBP1, NUBP2, NUCLEOLIN, NUDT21, NUF2, NUMA1, NUP107, NUP133, NUP153, NUP155, NUP160, NUP205, NUP214, NUP43, NUP54, NUP62, NUP85, NUP88, NUP93, NUP98, NUS1, NUTF2, NVL, NXF1, OIP5, OLFML3, ORC1, ORC6, OSGEP, OSTC, PA2G4, PABPC1, PABPN1, PAF1, PAFAH1B1, PAK1IP1, PAM16, PAXBP1, PCBP1, PCBP2, PCF11, PCID2, PCNA, PCNP, PDAP1, PDCD11, PDCD2, PDCD5, PDCD6, PDCD7, PDE4DIP, PDRG1, PELO, PELP1, PES1, PFDN2, PFDN6, PFN1, PGD, PGS1, PHAX, PHB1, PHB2, PHF5A, PI4KA, PIK3C3, PIK3R4, PKMYT1, PLK1, PLK4, PLRG1, PMF1, PMPCA, PMPCB, PNKP, PNN, PNPT1, POLA2, POLD1, POLD2, POLD3, POLE, POLE2, POLR1A, POLR1B, POLR1C, POLR1E, POLR1F, POLR1H, POLR2A, POLR2B, POLR2C, POLR2D, POLR2E, POLR2F, POLR2G, POLR2H, POLR2I, POLR2K, POLR2L, POLR3A, POLR3B, POLR3C, POLR3D, POLR3E, POLR3F, POLR3H, POLR3K, POLRMT, POP1, POP5, PPA1, PPAN, PPARGC1B, PPIE, PPIL1, PPIL2, PPIL4, PPP1CA, PPP1R10, PPP1R11, PPP1R12A, PPP1R15B, PPP1R2, PPP1R7, PPP1R8, PPP2CA, PPP2R1A, PPP2R3C, PPP4C, PPP6C, PPRC1, PPWD1, PRC1, PRDM10, PREB, PRELID1, PRIM1, PRKRIP1, PRMT1, PRMT5, PRORP, PRPF19, PRPF3, PRPF31, PRPF38A, PRPF38B, PRPF4, PRPF40A, PRPF6, PRPF8, PRRC2A, PSAT1, PSMA1, PSMA2, PSMA3, PSMA4, PSMA5, PSMA6, PSMA7, PSMB1, PSMB2, PSMB3, PSMB4, PSMB5, PSMB6, PSMB7, PSMC1, PSMC2, PSMC3, PSMC4, PSMC5, PSMC6, PSMD1, PSMD11, PSMD12, PSMD13, PSMD14, PSMD2, PSMD3, PSMD4, PSMD6, PSMD7, PSMG3, PSMG4, PTCD3, PTMA, PTPA, PTPMT1, PTPN23, PUF60, PWP1, PWP2, PYM1, PYROXD1, RABGGTA, RABGGTB, RACGAP1, RACK1, RAD17, RAD21, RAD51, RAD51C, RAD51D, RAD9A, RAE1, RAN, RANBP2, RANGAP1, RARS1, RARS2, RBBP4, RBBP5, RBBP6, RBBP8, RBM14, RBM17, RBM19, RBM22, RBM25, RBM28, RBM39, RBM42, RBM48, RBM8A, RBMXL1, RCC1, RCC1L, RCL1, REV3L, RFC2, RFC3, RFC4, RFC5, RFT1, RINT1, RIOK1, RIOK2, RMI1, RMP64, RNF168, RNF20, RNF4, RNF40, RNGTT, RNMT, RNPC3, ROMO1, RPA1, RPA2, RPA3, RPAIN, RPAP1, RPAP2, RPAP3, RPE, RPF1, RPF2, RPL10A, RPL11, RPL12, RPL14, RPL17, RPL18, RPL19, RPL23, RPL24, RPL27, RPL27A, RPL3, RPL31, RPL34, RPL35, RPL35A, RPL36, RPL36AL, RPL37, RPL37A, RPL38, RPL4, RPL5, RPL7, RPL7A, RPL8, RPL9, RPLP0, RPLP2, RPN1, RPN2, RPP14, RPP21, RPP30, RPP40, RPS10, RPS11, RPS12, RPS13, RPS15A, RPS16, RPS19, RPS19BP1, RPS20, RPS21, RPS23, RPS24, RPS25, RPS27A, RPS28, RPS29, RPS3, RPS6, RPS8, RPS9, RPTOR, RRM1, RRM2, RRP1, RRP12, RRP15, RRS1, RSL1D1, RSL24D1, RSRC2, RTCB, RTF2, RTRAF, RTTN, RUVBL1, RUVBL2, SACM1L, SAE1, SAP18, SAP30BP, SART1, SART3, SASS6, SBDS, SBNO1, SCFD1, SDAD1, SDE2, SDHAF2, SDHC, SEC13, SEC16A, SEC61A1, SEC61G, SEC63, SEH1L, SENP6, SETD1A, SETD2, SF1, SF3A1, SF3A2, SF3A3, SF3B1, SF3B2, SF3B3, SF3B4, SF3B5, SFPQ, SFSWAP, SGF29, SGO1, SHQ1, SIN3A, SKA3, SKIC8, SKP2, SLC25A10, SLC35B1, SLC39A7, SLC7A6OS, SLU7, SMARCB1, SMC2, SMC3, SMC4, SMG1, SMG5, SMG6, SMNDC1, SMU1, SNAPC1, SNAPC2, SNAPC3, SNAPC4, SNAPC5, SNF8, SNIP1, SNRNP200, SNRNP25, SNRNP27, SNRNP35, SNRNP40, SNRNP70, SNRPA1, SNRPB, SNRPC, SNRPD1, SNRPD2, SNRPD3, SNRPE, SNRPF, SNRPG, SNU13, SNUPN, SNW1, SOD1, SON, SPC24, SPC25, SPCS2, SPCS3, SPDL1, SPDYE1, SPOUT1, SPRTN, SRBD1, SRCAP, SRFBP1, SRP14, SRP19, SRP54, SRP68, SRP72, SRP9, SRPRA, SRPRB, SRRM1, SRRT, SRSF1, SRSF10, SRSF11, SRSF2, SRSF3, SRSF7, SS18L2, SSRP1, SSU72, STAT5A, STIL, STRIP1, STX5, SUGP1, SUPT4H1, SUPT5H, SUPT6H, SUPV3L1, SURF6, SYF2, SYMPK, SYS1, TADA2A, TADA3, TAF10, TAF1B, TAF1C, TAF5, TAF6, TAF7, TAF8, TAMM41, TANGO6, TARS1, TARS2, TBCA, TBCB, TBCC, TBCD, TBCE, TBL3, TCP1, TELO2, TEX10, TFAM, TFDP1, TFIP11, TGS1, THAP1, THOC1, THOC5, THOC7, TICRR, TIMELESS, TIMM10, TIMM13, TIMM44, TIMM9, TINF2, TIPIN, TLN1, TMA16, TMED2, TMEM258, TMEM69, TMSB10, TNNT2, TNPO3, TOMM20, TOMM22, TOMM40, TONSL, TOP1, TOP2A, TOP3A, TOPBP1, TP53RK, TPR, TPT1, TPX2, TRAIP, TRAPPC1, TRAPPC11, TRAPPC3, TRAPPC4, TRAPPC5, TRAPPC8, TRIAP1, TRIM43, TRMT112, TRNT1, TRRAP, TSEN2, TSEN34, TSEN54, TSFM, TSG101, TSR1, TTC1, TTC27, TTC4, TTF2, TTI1, TTI2, TTK, TUBA1C, TUBB, TUBG1, TUBGCP2, TUBGCP3, TUBGCP4, TUBGCP5, TUBGCP6, TUT1, TXN, TXNL4A, TXNL4B, U2AF1, U2AF2, U2SURP, UBA2, UBA3, UBAP1, UBE2I, UBE2L3, UBE2M, UBE2N, UBL5, UBR4, UBTF, UFD1, UFM1, UPF1, UPF2, UQCRH, UQCRQ, URB1, URB2, URI1, URM1, USP36, USP39, USP5, USP8, USPL1, UTP11, UTP15, UTP18, UTP20, UTP23, UTP25, UTP3, UTP4, UTP6, VARS1, VARS2, VCP, VHL, VIRMA, VMA12, VMA22, VMP1, VPS13D, VPS18, VPS25, VPS28, VPS33A, VPS35, VPS41, VPS51, WARS1, WASHC2C, WBP1, WBP11, WDHD1, WDR12, WDR18, WDR24, WDR25, WDR3, WDR43, WDR46, WDR5, WDR55, WDR7, WDR70, WDR74, WDR75, WDR77, WDR82, WEE1, WNK1, XAB2, XPO1, XPO5, XRCC3, XRCC6, XRN1, XRN2, YAE1, YARS1, YARS2, YBX1, YEATS2, YEATS4, YJU2, YJU2B, YKT6, YPEL5, YRDC, YY1, ZBTB11, ZBTB17, ZBTB35, ZC3H18, ZC3H8, ZFC3H1, ZMAT2, ZMAT5, ZNF207, ZNF253, ZNF317, ZNF407, ZNF492, ZNF574, ZNF676, ZNF687, ZNF830, ZNHIT2, ZNHIT3, ZNHIT6

Column: 41467_2019_13805_MOESM6_ESM.xls-S_Table_3_-_Common_Dependencies-Unnamed_3
Caption: the data (Fig. 1c). For the unprocessed data, the Broad and Sanger jointly identify 1,0**3**  Supplementary Data 3
Genes (1219): AAMP, AARS1, AATF, ABCE1, ABCF1, ABT1, ACIN1, ACLY, ACTG1, ACTL6A, ACTR10, ACTR2, AFG2B, AFG3L2, AGAP6, AK6, AKIRIN2, ALDOA, ALG1, ALG11, ALG14, ALG2, ALYREF, ANAPC10, ANAPC11, ANAPC2, ANAPC4, ANAPC5, ANKLE2, AP2M1, AQR, ARCN1, ARGLU1, ARIH1, ARL2, ARMC7, ARPC3, ARPC4, ATP2A2, ATP5F1A, ATP5F1B, ATP5F1D, ATP5MF, ATP5PB, ATP5PD, ATP6V0B, ATP6V0C, ATP6V0D1, ATP6V1A, ATP6V1B2, ATP6V1C1, ATP6V1D, ATP6V1E1, ATP6V1F, ATP6V1G1, ATP6V1H, ATR, ATRIP, AURKA, AURKB, BACC1, BAK1, BANP, BCAS2, BCL2L1, BCLAF1, BDP1, BIRC5, BMS1, BOLA3, BOP1, BPTF, BRD4, BRF1, BRF2, BRIX1, BUB1, BUB1B, BUB3, BUD13, BUD23, BUD31, BYSL, C18orf21, CA5A, CACTIN, CAPZB, CARS1, CCAR1, CCDC59, CCDC86, CCNA2, CCNB1, CCNH, CCNK, CCT2, CCT3, CCT4, CCT5, CCT6A, CCT7, CCT8, CD8B, CDC123, CDC16, CDC20, CDC23, CDC26, CDC27, CDC37, CDC40, CDC45, CDC5L, CDC6, CDC7, CDC73, CDCA5, CDCA8, CDK1, CDK11A, CDK12, CDK2, CDK7, CDK9, CDT1, CEBPZ, CELSR2, CENATAC, CENPA, CENPC, CENPE, CENPK, CENPL, CENPM, CENPN, CENPT, CENPW, CEP192, CFAP298, CHAF1A, CHAF1B, CHCHD4, CHD4, CHEK1, CHERP, CHMP2A, CHMP3, CHMP6, CIAO1, CIAO2B, CIAO3, CINP, CKAP5, CLNS1A, CLP1, CLSPN, CLTC, CMPK1, CMTR1, CNOT3, COG8, COPA, COPB1, COPB2, COPE, COPG1, COPS2, COPS4, COPS5, COPS6, COPS8, COPZ1, COQ4, COX17, CPSF1, CPSF2, CPSF3, CPSF4, CPSF6, CRCP, CRCT1, CRKL, CRNKL1, CSE1L, CSNK1A1, CSNK2B, CSTF3, CTCF, CTDP1, CTNNBL1, CTR9, CUL3, CWC22, CWC25, CXCL2, DAD1, DAP3, DARS1, DBF4, DBR1, DCTN2, DCTN3, DCTN4, DCTN5, DCTN6, DDB1, DDOST, DDX10, DDX18, DDX20, DDX21, DDX23, DDX24, DDX27, DDX41, DDX42, DDX46, DDX47, DDX49, DDX5, DDX51, DDX52, DDX54, DDX55, DDX56, DDX59, DDX6, DGCR8, DHDDS, DHFR2, DHX15, DHX16, DHX33, DHX36, DHX37, DHX38, DHX8, DHX9, DIMT1, DIS3, DMAP1, DNAJA1, DNAJA3, DNAJC17, DNAJC8, DNAJC9, DNM2, DNMT1, DNTTIP2, DONSON, DPH3, DR1, DSN1, DTL, DTYMK, DUT, DUXA, DYNC1H1, DYNC1I2, DYNLRB1, EAPP, EBNA1BP2, ECD, ECT2, EEF1G, EEF2, EFTUD2, EGR2, EIF1, EIF1AD, EIF2B1, EIF2B2, EIF2B3, EIF2B4, EIF2B5, EIF2S1, EIF3A, EIF3B, EIF3D, EIF3E, EIF3F, EIF3G, EIF3H, EIF3I, EIF3J, EIF3M, EIF4A1, EIF4A3, EIF4E, EIF4G1, EIF5, EIF5A, EIF5B, EIF6, ELAC2, ELL, ELOB, ELP1, ELP3, ELP4, ELP6, ENY2, EP400, EPRS1, ERCC2, ERCC3, ERH, ERVW-1, ESPL1, ESS2, ETF1, EWSR1, EXOSC2, EXOSC3, EXOSC4, EXOSC5, EXOSC6, EXOSC7, EXOSC8, EXOSC9, FAM32A, FARSA, FARSB, FBL, FBXO5, FBXW11, FDX2, FEN1, FIP1L1, FKBP1A, FNTA, FSAF1, FTSJ3, GABPA, GAPDH, GBF1, GEMIN5, GEMIN7, GGPS1, GGTLC1, GGTLC2, GINS1, GINS2, GINS3, GINS4, GMPPB, GMPS, GNL2, GNL3, GOLGA6A, GOSR2, GOT2, GPN1, GPN2, GPN3, GPS1, GRPEL1, GSPT1, GTF2A1, GTF2A2, GTF2B, GTF2E1, GTF2E2, GTF2F1, GTF2F2, GTF2H1, GTF2H3, GTF2H4, GTF3A, GTF3C1, GTF3C2, GTF3C4, GTPBP4, GUK1, H2AC11, H2AC12, H2AC15, H2AC16, H2AC17, H2AC20, H2AC6, H2AC7, H2BC11, H2BC13, H2BC15, H2BC21, H2BC3, H2BC9, H3-4, H3C11, H3C4, H3C8, HAPLN2, HARS1, HAUS1, HAUS2, HAUS3, HAUS4, HAUS5, HAUS6, HAUS8, HDAC3, HEATR1, HGS, HIGD2A, HINFP, HJURP, HMGCR, HMGCS1, HNRNPK, HNRNPL, HNRNPU, HSP90B1, HSPA8, HSPA9, HSPD1, HYOU1, HYPK, IARS1, IARS2, IFNL2, IFNL3, IK, ILF2, ILF3, IMP3, IMP4, INCENP, INO80, INO80B, INTS1, INTS11, INTS2, INTS3, INTS4, INTS5, INTS7, INTS8, INTS9, IPO11, IPO13, IPO7, ISCA2, ISCU, ISG20L2, ISY1, KANSL2, KANSL3, KARS1, KAT8, KCMF1, KIF11, KIF18A, KIF20A, KIF23, KIN, KMT5A, KNL1, KPNB1, KRR1, KRT86, KRTAP4-11, KRTAP4-2, KRTAP4-8, KRTAP5-1, KRTAP5-10, KRTAP5-11, KRTAP5-6, KRTAP5-8, KRTAP9-6, LARS1, LCE1E, LCE2A, LCE2B, LCE2D, LCE5A, LDHA, LIN52, LMNA, LONP1, LRR1, LSG1, LSM10, LSM11, LSM2, LSM3, LSM4, LSM5, LSM7, LTO1, LTV1, LUC7L3, LYRM4, MAD2L1, MAD2L1BP, MAD2L2, MAGOH, MAK16, MASTL, MAT2A, MAX, MCM10, MCM2, MCM3, MCM3AP, MCM4, MCM5, MCM6, MCM7, MCRS1, MDN1, MED11, MED17, MED18, MED20, MED21, MED22, MED26, MED28, MED29, MED30, MED31, MED4, MED6, MEPCE, METTL16, MFAP1, MFN2, MIS12, MMS22L, MOB4, MPHOSPH10, MRPL10, MRPL34, MRPL36, MRPL37, MRPL45, MRPL49, MRPL58, MRPS10, MRPS18A, MRPS21, MRPS5, MRTO4, MT1A, MT1B, MT1E, MTBP, MTOR, MTREX, MVK, MYBBP1A, MYC, MZT1, NAA15, NAA20, NAA38, NAA50, NACA, NAPA, NARS1, NAT10, NCAPD2, NCAPG, NCAPH, NCBP1, NCBP2, NDC80, NDUFA13, NDUFAF8, NDUFB3, NDUFB9, NEDD1, NEDD8, NELFCD, NELFE, NFS1, NFYC, NGDN, NHP2, NIFK, NIP7, NLE1, NMD3, NOB1, NOC2L, NOC4L, NOL10, NOL11, NOL12, NOL6, NOL7, NOL8, NOL9, NOM1, NOP10, NOP14, NOP16, NOP2, NOP53, NOP56, NOP58, NOP9, NOPCHAP1, NPAT, NPLOC4, NRBP1, NRDE2, NRF1, NSA2, NSL1, NUBP1, NUCLEOLIN, NUDC, NUDT21, NUF2, NUFIP1, NUMA1, NUP107, NUP133, NUP153, NUP155, NUP160, NUP205, NUP214, NUP62, NUP85, NUP88, NUP93, NUP98, NUS1, NUTF2, NVL, NXF1, OIP5, OPA1, ORC1, ORC6, OSGEP, OTOP1, PABPC1, PABPN1, PAF1, PAFAH1B1, PAK1IP1, PAM16, PCBP1, PCBP2, PCF11, PCID2, PCNA, PDCD11, PDCD2, PDCD7, PDE4DIP, PDRG1, PELP1, PES1, PFDN1, PFDN2, PFDN5, PFDN6, PGGT1B, PHAX, PHB1, PHB2, PHF5A, PIP5K1A, PISD, PKMYT1, PLK1, PLK4, PLRG1, PMF1, PMPCA, PMPCB, PNN, PNO1, PNPT1, POLA2, POLD1, POLD2, POLD3, POLE, POLR1A, POLR1B, POLR1C, POLR1F, POLR1H, POLR2A, POLR2B, POLR2C, POLR2D, POLR2E, POLR2F, POLR2G, POLR2H, POLR2I, POLR2K, POLR2L, POLR3A, POLR3B, POLR3C, POLR3E, POLR3F, POLR3H, POLR3K, POM121C, POMP, POP1, POP4, POP5, POP7, POTEI, POU5F1, PPA1, PPAN, PPAT, PPIAL4G, PPIL1, PPIL2, PPIL4, PPP1CA, PPP1CB, PPP1R10, PPP1R11, PPP1R12A, PPP1R14B, PPP1R2, PPP1R7, PPP1R8, PPP4C, PPWD1, PRAC1, PRC1, PREB, PRELID1, PRELID3B, PRIM1, PRMT1, PRMT5, PRP4K, PRPF18, PRPF19, PRPF3, PRPF31, PRPF38A, PRPF38B, PRPF4, PRPF40A, PRPF6, PRPF8, PRR13, PSMA1, PSMA2, PSMA3, PSMA4, PSMA5, PSMA6, PSMA7, PSMB1, PSMB2, PSMB3, PSMB4, PSMB5, PSMB6, PSMB7, PSMC1, PSMC2, PSMC3, PSMC4, PSMC5, PSMC6, PSMD1, PSMD11, PSMD12, PSMD13, PSMD14, PSMD2, PSMD3, PSMD4, PSMD6, PSMD7, PSMG3, PSMG4, PTCD3, PTPN11, PTPN23, PUF60, PWP2, RAB1B, RABGGTA, RABGGTB, RABL2A, RAC1, RACGAP1, RACK1, RAD17, RAD21, RAD51, RAD51C, RAE1, RAMAC, RAN, RANBP2, RANGAP1, RAP1B, RARS1, RASA4, RBBP4, RBBP5, RBBP6, RBBP8, RBM14, RBM17, RBM19, RBM22, RBM25, RBM39, RBM42, RBM8A, RBMXL1, RBX1, RCC1, RCL1, RFC2, RFC3, RFC4, RFC5, RHEB, RHOQ, RINT1, RIOK1, RIOK2, RMP64, RNF20, RNGTT, RNMT, RNPC3, ROMO1, RPA1, RPA2, RPA3, RPAIN, RPAP1, RPAP2, RPAP3, RPE, RPF1, RPF2, RPL10A, RPL11, RPL12, RPL14, RPL17, RPL18, RPL19, RPL23, RPL24, RPL27, RPL27A, RPL28, RPL3, RPL30, RPL31, RPL34, RPL35, RPL35A, RPL36, RPL36AL, RPL37A, RPL38, RPL4, RPL5, RPL7, RPL7A, RPL7L1, RPL8, RPLP0, RPLP2, RPN2, RPP14, RPP38, RPS10, RPS11, RPS12, RPS13, RPS15, RPS15A, RPS16, RPS19, RPS19BP1, RPS20, RPS21, RPS23, RPS24, RPS25, RPS27A, RPS28, RPS29, RPS3, RPS5, RPS6, RPS8, RPS9, RPTOR, RRM1, RRM2, RRP1, RRP12, RRP15, RRP7A, RRP9, RRS1, RSL1D1, RSL24D1, RTF1, RTF2, RUVBL1, RUVBL2, SACM1L, SAE1, SAMM50, SAP18, SAP30BP, SARS2, SART1, SART3, SBDS, SBNO1, SCFD1, SCG5, SDAD1, SDE2, SDHC, SEC13, SEC61A1, SEC61G, SEH1L, SENP6, SETD1A, SF1, SF3A1, SF3A2, SF3A3, SF3B1, SF3B2, SF3B3, SF3B4, SF3B5, SFPQ, SFSWAP, SGO1, SIN3A, SKA2, SKA3, SKP1, SLC25A3, SLC35B1, SLC7A6OS, SLC9B1, SLU7, SMARCE1, SMC2, SMC3, SMC4, SMC5, SMC6, SMG1, SMG5, SMG6, SMNDC1, SMU1, SNAPC1, SNAPC2, SNAPC3, SNAPC4, SNAPC5, SNF8, SNRNP200, SNRNP25, SNRNP27, SNRNP35, SNRNP40, SNRNP70, SNRPA1, SNRPB, SNRPC, SNRPD1, SNRPD2, SNRPD3, SNRPE, SNRPF, SNRPG, SNU13, SNUPN, SNW1, SOD1, SON, SPC24, SPC25, SPCS2, SPCS3, SPDL1, SPDYE1, SPOUT1, SPRTN, SRBD1, SRCAP, SRP19, SRP54, SRP68, SRP72, SRP9, SRPRA, SRRM1, SRRT, SRSF1, SRSF10, SRSF11, SRSF2, SRSF3, SRSF7, SS18L2, SSB, SSRP1, SSU72, STX18, STX5, SUDS3, SUGP1, SUPT16H, SUPT5H, SUPT6H, SUPV3L1, SURF6, SVBP, SYF2, SYMPK, SYS1, TADA2A, TAF10, TAF12, TAF1A, TAF1B, TAF1C, TAF6, TANGO6, TARS1, TBCA, TBCB, TBCD, TBL3, TBP, TCOF1, TCP1, TERF1, TEX10, TFIP11, TGS1, THOC1, THOC5, THOC7, TICRR, TIMELESS, TIMM10, TIMM13, TIMM44, TIMM9, TINF2, TIPIN, TMA16, TMA7, TMEM183A, TMEM258, TNPO3, TOMM22, TOMM40, TONSL, TOP1, TOP2A, TOP3A, TOPBP1, TP53RK, TPI1, TPR, TPT1, TPX2, TRAPPC1, TRAPPC11, TRAPPC3, TRAPPC4, TRAPPC5, TRAPPC8, TRIAP1, TRIM37, TRMT112, TRNT1, TRRAP, TSG101, TSLIG1, TSR1, TTC1, TTC27, TTF1, TTI1, TTI2, TTK, TUBA1C, TUBB, TUBG1, TUBGCP2, TUBGCP3, TUBGCP4, TUBGCP5, TUBGCP6, TUT1, TXN, TXNL4A, TXNL4B, U2AF1, U2AF2, U2SURP, UBA2, UBAP1, UBB, UBE2C, UBE2D3, UBE2I, UBE2L3, UBE2M, UBE2N, UBE2V1, UBL5, UBR4, UBTF, UFC1, UFD1, UPF1, UPF2, UQCRH, URB1, URB2, URI1, USP10, USP17L5, USP36, USP37, USP39, USP5, USPL1, UTP11, UTP15, UTP18, UTP20, UTP23, UTP25, UTP4, UTP6, VARS1, VCP, VDAC1, VIRMA, VMP1, VPS18, VPS25, VPS28, VPS52, VPS72, VTI1B, WARS1, WBP1, WBP11, WDHD1, WDR12, WDR18, WDR25, WDR3, WDR33, WDR36, WDR43, WDR46, WDR5, WDR55, WDR70, WDR74, WDR75, WDR77, WDR82, WEE1, WTAP, XAB2, XPO1, XRCC5, XRCC6, XRN2, YAE1, YARS1, YBX1, YJU2, YKT6, YRDC, YTHDC1, YY1, ZBTB11, ZBTB17, ZBTB35, ZC3H13, ZC3H8, ZCCHC9, ZMAT2, ZMAT5, ZNF207, ZNF285, ZNF335, ZNF407, ZNF593, ZNF830, ZNHIT2

Column: 41467_2019_13805_MOESM9_ESM.xlsx-S_Data_6_a_Broad_Markers-Unnamed_2; 41467_2019_13805_MOESM9_ESM.xlsx-S_Data_6_b_Sanger_Markers-Unnamed_2
Caption: the Broad unprocessed data, and 90 when using the Sanger unprocessed data (Supplementary Data **6**)  Supplementary Data 6
Genes (49): ABHD2, AP4S1, ARRDC3, ATP6V0E1, BMP7, CCDC62, CCND2, CCND3, CDKN1A, CHCT1, CTNNB1, DDX19A, ERBB2, FOXA1, FZD5, GATA3, GNAS, GRB7, HIF1A, HNF1B, HSPA5, IFNB1, IKZF3, IRF4, IRF8, IRS2, ISL1, JUP, MAF, MDM2, MEF2C, MET, MIEN1, MYB, MYCN, PAX8, PGAP3, PNMT, RNFT1, SLC5A3, SOX2, SPDEF, STARD3, SUPT20H, TBX2, TCAP, TFAP2C, TP53, TRIM8
